Paper: PMC6690863
Gene lists read by software from the paper's tables and supplementary files (Rummagene). Names were converted to human gene symbols, whatever the organism studied; row order is not kept.

Column: 13428_2018_Article_1157.nxml--Serial_Position
Caption: Table **3**  Data from Experiment 2: Distribution of words recalled as a function of serial position and output position1SP1SP2SP3SP4SP5SP6SP7SP8
Genes (8): SP1, SP2, SP3, SP4, SP5, SP6, SP7, SP8
